Paper: PMC4578871
Source: Rummagene, which extracts columns of genes from supplementary tables. Genes are given as human symbols even where the study used another organism, and not in the table's order.

Column: v1.xml-Table_4-Gene
Genes (20): GABRR2 TLL2 FEZF1 BLNK DNAH9 PPIP5K2 TBL2 FAM53A MAP3K4 LCOR LGALS1 ADAMTS1 CEP162 ETS2 SAMD11 PIGG PIP GIMAP2 PKD2L1 SEZ6L

Column: v1.xml-Table_5-Gene
Genes (13): FEZF1 LGALS1 SAMD11 TBL2 BLNK USH2A PPIP5K2 ADAMTS1 GABRR2 MAP3K4 DNAH9 PIP SEZ6L
